Paper: PMC8811477
Source: Rummagene, which extracts columns of genes from supplementary tables. Genes are given as human symbols even where the study used another organism, and not in the table's order.

Column: mmc2.docx-0-Gene_name
Caption: Supplementary material
Genes (5): SCD, PCCA, FADS2, KRTAP11-1, PGK1
